Gene lists read by software from the paper's tables and supplementary files (Rummagene). Names were converted to human gene symbols, whatever the organism studied; row order is not kept.

Genes (783): ABAT, ABHD2, ACAA1, ACAA2, ACOT9, ACOX2, ACP1, ACSL1, ACTR2, ACTR3, ADAM17, ADCY1, ADCY9, ADH5, ADIRF, ADM, AGFG1, AGO2, AGR2, AK2, AK4, AKAP9, AKR7A2, AKR7A3, ALDH3A2, ALDH5A1, AMD1, ANGEL2, ANKRA2, ANOS1, ANP32B, ANP32E, ANXA1, ANXA9, APH1A, AREG, ARL4C, ARNT2, ARPC4, ASAH1, ASAP2, ASF1A, ASPM, ASPN, ATAD2, ATF1, ATG13, ATG5, ATP5F1C, ATP5MC3, ATP8B1, AURKA, AZGP1, BBIP1, BCL2, BCL3, BHLHE40, BID, BIRC5, BMERB1, BNIP3, BOP1, BTBD3, BTG3, BTN3A2, BUB1, BUB1B, C1S, C5orf15, C8orf33, CA12, CAAP1, CACNA1D, CACYBP, CALB2, CALCOCO2, CASD1, CAST, CBFB, CBR1, CBR3, CCNA2, CCNB1, CCNB1IP1, CCNB2, CCND1, CCNE2, CCNH, CD24, CD46, CD99, CDC123, CDC20, CDC25A, CDC25B, CDC45, CDCA3, CDCA8, CDK1, CDK16, CDK2AP1, CDK4, CDKN1A, CDKN2A, CDKN2C, CDKN3, CDT1, CDV3, CEBPB, CELSR1, CELSR2, CENPA, CENPE, CENPF, CENPN, CENPU, CEP55, CFAP20, CHCHD3, CHD7, CHIC2, CHST15, CIRBP, CKLF, CKS1B, CKS2, CMC2, COL11A1, COL16A1, COL4A2, COL4A5, COMP, CORO1C, COX5B, COX6C, CPB1, CPSF1, CRAT, CRYAB, CSAD, CSE1L, CSNK1G3, CSRP2, CST3, CSTB, CTPS1, CTSO, CTSV, CUL1, CX3CL1, CXCR4, CYB5R2, CYBRD1, CYP4B1, DAPK1, DBF4, DBI, DCLK1, DCPH1, DDIT4, DDX18, DDX21, DDX39A, DEK, DEPDC1, DEPP1, DERL1, DESI2, DHCR24, DHTKD1, DKC1, DLGAP5, DMXL1, DNAJC1, DNAJC12, DNALI1, DONSON, DSCC1, DUS1L, E2F3, EAPP, EBNA1BP2, ECM1, EEF1A2, EFS, EHBP1, EIF1AX, EIF2S3, EIF4E, EIF4EBP1, EIF5B, ELAPOR1, ELF5, ELOVL6, EMC8, EN1, ENPP1, ENPP4, ENY2, EPHB3, ERBB3, ERBB4, ERI3, ESR1, EVA1B, EVL, EXOSC4, EYA2, EZH2, FABP5, FABP7, FADS1, FAF1, FAH, FAM234B, FANCL, FAT1, FBL, FBLN5, FBXO11, FEN1, FGFR3, FIRRM, FLNB, FN3KRP, FOXA1, FOXK2, FOXM1, FSCN1, FUT8, G0S2, G3BP2, GABRP, GALC, GAPDH, GAR1, GAS1, GAS6, GATA3, GDF15, GDI2, GGH, GINS1, GJA1, GLRX2, GLS, GLT8D1, GMNN, GMPR2, GMPS, GNAI3, GOLM1, GPAA1, GPM6B, GPN1, GPRC5A, GPRC5B, GPSM2, GRN, GTPBP4, GTSE1, H2AC6, H2AZ1, H2BC21, H2BC5, H4C3, HADH, HAUS7, HDAC2, HDDC2, HDGF, HEATR1, HEBP1, HELLS, HEXIM1, HGD, HJURP, HK2, HLTF, HMGB2, HMGCS2, HNRNPD, HOXC6, HPCAL1, HPN, HPRT1, HS2ST1, HSD17B10, HSPA14, HSPB8, IBTK, ID2, IDH2, IER3, IFITM1, IFITM2, IFITM3, IFT88, IGF1R, IGFBP4, IKBKB, IL20RA, IL6ST, ILF2, IMP4, IMPA2, INAVA, IRF7, IRF9, IRS1, ISG20L2, ITGB1, ITGB1BP1, ITPR1, ITPRID2, IVNS1ABP, JCHAIN, JMJD6, JPT1, KAT6B, KCMF1, KCNK1, KCTD3, KDM4B, KIAA0040, KIF11, KIF14, KIF20A, KIF2A, KIF2C, KIF4A, KIF5C, KLF11, KLHDC2, KLHDC3, KPNA2, KRT18, KRT8, LAMB2, LAPTM4B, LARP4B, LBR, LDHB, LEF1, LGALS3BP, LGALS8, LIMCH1, LIMS1, LMNB2, LMO4, LOXL1, LPIN1, LPL, LRIG1, LRP2, LRPPRC, LRRC59, LRRC8B, LRRC8D, LSM1, LSM2, LSM7, LTBP1, LZTFL1, MACIR, MAD2L1, MAGED2, MAGOH, MAN2B2, MAP4K4, MAP7, MAPT, MARCKS, MAST4, MCAM, MCCC2, MCM10, MCM2, MCM3, MCM4, MCM5, MCM6, MCM7, MCUB, MCUR1, MDFIC, ME1, MED13L, MEGF9, MELK, METTL5, MFAP3L, MFHAS1, MICAL1, MIS18A, MKI67, MKNK2, MLPH, MMD, MMP7, MOAP1, MPC2, MPZL1, MRPL11, MRPL13, MRPL15, MRPL3, MRPL9, MRPS30, MRPS33, MRTFB, MSH2, MSH6, MSL2, MSN, MT1X, MTCL1, MTF2, MTHFD2, MTPAP, MTUS1, MUC1, MVP, MYBL1, MYO6, NAA15, NARF, NASP, NAT1, NBL1, NBR1, NCAPD2, NCAPD3, NCAPG, NCAPG2, NCK1, NCK2, NDC1, NDC80, NDRG1, NDUFA6, NDUFB11, NEDD4L, NEK4, NFIB, NFIL3, NME3, NME5, NMT2, NPEPPS, NPM1, NPM3, NR2F6, NR4A2, NREP, NRIP1, NSD2, NT5DC2, NUCB2, NUDT21, NUDT3, NUMA1, NUP155, NUP205, NUP54, NUP85, NUP93, NUPR1, NUSAP1, NUTF2, NXN, OAT, OCEL1, ODC1, OSBPL1A, P2RX4, P4HTM, PABPC4, PAICS, PAPOLA, PAPSS1, PARD3, PAWR, PBK, PBX3, PCDHB3, PCNA, PDE9A, PDHA1, PDHB, PDIA6, PDSS1, PEX11A, PEX13, PFDN4, PFKP, PFN1, PFN2, PGGHG, PGK1, PGM1, PHACTR2, PHGDH, PIMREG, PIP, PITRM1, PLA2G4C, PLAAT4, PLAT, PLCG2, PLGRKT, PLIN2, PLOD2, PLS3, PLXNA1, PMP22, PNP, POLI, POLR2D, POR, POT1, PPA2, PPIH, PPM1G, PPM1H, PPP1R14B, PPP1R2, PPP2R5C, PQBP1, PRC1, PRDX4, PRKD3, PRKDC, PRKX, PROM1, PRPF3, PRPS2, PRSS23, PSD3, PSMA7, PSMB2, PSMB4, PSMD12, PSMD7, PSME4, PSMG1, PSRC1, PTDSS1, PTGER3, PTK2, PTP4A2, PTPRN2, PTTG1, PUF60, PUS1, PYROXD1, QDPR, QPRT, R3HDM1, RAB31, RAB40B, RAB9A, RABEP1, RAD51AP1, RAD54L, RAMP3, RAN, RANBP1, RANBP2, RAP2A, RAP2B, RARRES1, RASA1, RB1, RBBP8, RBM15, RBM8A, RBMS1, RECQL, REEP5, RET, RETREG1, RFC2, RFC3, RFC4, RGS10, RHEB, RIT1, RMND1, RNASE4, RNF114, ROPN1B, RPA1, RPIA, RPN1, RPS27L, RRAS2, RRM2, RSU1, RTL8A, RTN1, S100A11, S100A7, S100A8, S100A9, SAE1, SAP18, SAP30, SAP30BP, SAR1A, SC5D, SCCPDH, SCML1, SCNN1A, SCPEP1, SCUBE2, SDC1, SEC63, SEMA3C, SEMA4C, SEPHS1, SERBP1, SERPINA1, SERPINA5, SERPINE2, SERPINI1, SERTAD2, SF3B3, SFRP1, SIDT1, SIGIRR, SKP1, SKP2, SLC16A1, SLC1A1, SLC22A5, SLC25A5, SLC39A4, SLC39A6, SLC39A8, SLC43A3, SLC44A4, SLC4A7, SLC52A2, SLC5A3, SLC5A6, SLC7A8, SLC9A6, SMC1A, SMCO4, SMG5, SMURF2, SMYD2, SNRPA1, SNRPD1, SNRPG, SNX1, SNX3, SNX7, SOCS2, SORT1, SOX11, SPAG9, SPTBN1, SQLE, SREBF1, SRP72, SRPK1, SRPRB, SRSF3, SRSF6, SRSF7, SSB, SSBP1, SSRP1, STC2, STIL, STK38, STMN1, STOM, SULF1, SUMO2, SUSD6, SYBU, SYNCRIP, TACC3, TAF2, TAGLN2, TBC1D9, TBX3, TCEA2, TCEAL1, TESMIN, TF, TFAM, TFDP1, TFDP2, TFF1, TFF3, TFRC, THBS1, TIMP1, TLE1, TMBIM4, TMBIM6, TMC5, TMED7, TMEM123, TMEM131L, TMEM158, TMEM177, TMEM185B, TMEM45A, TMEM97, TMF1, TMPO, TMSB10, TMSB15A, TMSB15B, TNFSF10, TNNT1, TOGARAM1, TOP2A, TOPBP1, TPGS2, TPI1, TPP1, TPX2, TRAF5, TRIM2, TRIM37, TRIP13, TSC22D2, TSN, TSPAN1, TSPAN31, TSPYL5, TTK, TTLL4, TUBB, TUBB6, TUBG1, TYMS, U2AF1, U2SURP, UBE2C, UBE2D3, UBE2E3, UBE2I, UBE2S, UCK2, UGCG, UGP2, UMPS, UQCRH, USP1, USP34, USP9X, UTP14C, UXS1, VAV3, VEGFA, VEZF1, VGLL1, VIM, VPS45, VPS72, VRK1, VWA5A, WDR45B, WSB2, XBP1, YBX1, YWHAQ, YWHAZ, ZCCHC10, ZNF22, ZNF232, ZNF281, ZNF292, ZNF302, ZNHIT6, ZWINT
Column: 12859_2017_1992_MOESM2_ESM.xlsx-medIQR-Gene_symbol
Caption: A t-test with Welch approximation [**2**]  Full significant gene lists. This file lists all the significant genes detected by all five methods, each list in a separate worksheet. (XLSX 223 kb)

Genes (810): ABAT, ABHD2, ACAA1, ACAA2, ACOT1, ACOT9, ACOX2, ACP1, ACSL1, ACTR2, ACTR3, ADAM17, ADCY1, ADCY9, ADH5, ADIRF, ADM, AGFG1, AGO2, AGR2, AK2, AK4, AKAP9, AKR7A2, AKR7A3, ALDH3A2, ALDH5A1, AMD1, ANGEL2, ANKRA2, ANOS1, ANP32B, ANP32E, ANXA1, ANXA9, AP2B1, APH1A, AREG, ARL4C, ARNT2, ARPC4, ASAH1, ASAP2, ASF1A, ASPM, ASPN, ATAD2, ATF1, ATG13, ATG5, ATP2C1, ATP5F1C, ATP5MC3, ATP8B1, AURKA, AZGP1, BBIP1, BCL11A, BCL2, BCL3, BHLHE40, BID, BIRC5, BMERB1, BNIP3, BOP1, BTBD3, BTG3, BTN3A2, BUB1, BUB1B, C1S, C4A, C5orf15, C8orf33, CA12, CAAP1, CACNA1D, CACYBP, CALB2, CALCOCO2, CASD1, CAST, CBFB, CBR1, CBR3, CCNA2, CCNB1, CCNB1IP1, CCNB2, CCND1, CCNE2, CCNH, CD24, CD46, CD99, CDC123, CDC20, CDC25A, CDC25B, CDC45, CDCA3, CDCA8, CDK1, CDK16, CDK2AP1, CDK4, CDKN1A, CDKN2A, CDKN2C, CDKN3, CDT1, CDV3, CEBPB, CELSR1, CELSR2, CENPA, CENPE, CENPF, CENPN, CENPU, CEP55, CFAP20, CHCHD3, CHD7, CHIC2, CHST15, CIRBP, CKLF, CKS1B, CKS2, CLK1, CMC2, COL11A1, COL16A1, COL4A2, COL4A5, COMP, CORO1C, COX5B, CPB1, CPSF1, CRAT, CRYAB, CSAD, CSE1L, CSNK1G3, CSRP2, CST3, CSTB, CTPS1, CTSO, CTSV, CUL1, CX3CL1, CXCR4, CYB5R2, CYBRD1, CYP2B6, CYP4B1, DAPK1, DBF4, DBI, DBNDD2, DCLK1, DDIT4, DDX18, DDX21, DDX39A, DEK, DEPDC1, DEPP1, DERL1, DESI2, DHCR24, DHTKD1, DKC1, DLGAP5, DMXL1, DNAJC1, DNAJC12, DNALI1, DONSON, DPY30, DSCC1, DUS1L, DUSP1, E2F3, EAPP, EBNA1BP2, ECM1, EEF1A2, EFS, EHBP1, EIF1AX, EIF2S3, EIF4E, EIF4EBP1, EIF5B, ELAPOR1, ELF5, ELMO2, ELOVL6, EMC8, EN1, ENPP1, ENPP4, ENY2, EPB41L2, EPHB3, ERBB3, ERBB4, ERI3, ESR1, EVA1B, EVL, EXOSC4, EYA2, EZH2, FABP5, FABP7, FADS1, FAF1, FAH, FAM171A1, FAM234B, FANCL, FAT1, FBL, FBLN5, FBXO11, FEN1, FGFR3, FIRRM, FLNB, FN3KRP, FOXA1, FOXK2, FOXM1, FSCN1, FUT8, FYN, G0S2, G3BP2, GABRP, GALC, GAPDH, GAR1, GAS1, GAS6, GATA3, GDF15, GDI2, GGH, GINS1, GJA1, GLRX2, GLS, GLT8D1, GMNN, GMPR2, GMPS, GNAI3, GPAA1, GPHRA, GPM6B, GPN1, GPRC5A, GPRC5B, GPSM2, GRN, GTPBP4, GTSE1, H2AC6, H2AZ1, H2BC21, H2BC5, H4C3, HAUS7, HDAC2, HDDC2, HDGF, HEATR1, HEBP1, HELLS, HEXIM1, HGD, HJURP, HK2, HLTF, HMGB2, HMGCS2, HNRNPA3, HNRNPD, HOXC6, HPCAL1, HPN, HPRT1, HS2ST1, HSD17B10, HSPA14, HSPB8, ID2, IDH2, IER3, IFITM1, IFITM2, IFT88, IGF1R, IGF2, IGFBP4, IKBKB, IL20RA, IL6ST, ILF2, IMP4, IMPA2, INAVA, IRF7, IRF9, IRS1, ISG20L2, ITGB1, ITGB1BP1, ITPR1, ITPRID2, IVNS1ABP, JCHAIN, JMJD6, JPT1, KAT6B, KCMF1, KCNK1, KCTD3, KDM4B, KIAA0040, KIF11, KIF14, KIF20A, KIF2A, KIF2C, KIF4A, KIF5C, KLF11, KLHDC2, KLHDC3, KPNA2, KRT18, KRT8, LAMB2, LAPTM4B, LARP4B, LBR, LDHB, LGALS3BP, LGALS8, LIMCH1, LIMS1, LMNB2, LMO4, LOXL1, LPIN1, LPL, LRIG1, LRP2, LRPPRC, LRRC59, LRRC8B, LRRC8D, LSM1, LSM2, LSM7, LTBP1, LZTFL1, MACIR, MAD2L1, MAGED2, MAGOH, MAN2B2, MAP4K4, MAP7, MAPT, MARCKS, MAST4, MCAM, MCCC2, MCM10, MCM2, MCM3, MCM4, MCM5, MCM6, MCM7, MCUB, MCUR1, MDFIC, ME1, MED13L, MEGF9, MELK, METTL5, MFAP3L, MFHAS1, MICAL1, MIS18A, MKI67, MKNK2, MLPH, MMD, MMP7, MOAP1, MPC2, MPZL1, MRPL11, MRPL13, MRPL15, MRPL3, MRPL9, MRPS30, MRPS33, MRTFB, MSH2, MSH6, MSL2, MSN, MT1X, MTCL1, MTF2, MTHFD2, MTPAP, MTUS1, MUC1, MVP, MYBL1, MYO6, NAA15, NARF, NASP, NAT1, NBL1, NBR1, NCAPD2, NCAPD3, NCAPG, NCAPG2, NCK1, NCK2, NDC1, NDC80, NDRG1, NDUFA6, NDUFB11, NDUFS5, NEDD4L, NEK4, NFIB, NFIL3, NME1, NME3, NME5, NMT2, NPEPPS, NPM1, NPM3, NR2F6, NR4A2, NREP, NRIP1, NSD2, NT5DC2, NUCB2, NUDT21, NUDT3, NUMA1, NUP155, NUP205, NUP54, NUP85, NUP93, NUPR1, NUSAP1, NUTF2, NXN, OAT, OCEL1, ODC1, OSBPL1A, P2RX4, P4HTM, PABPC4, PAICS, PAPOLA, PAPSS1, PARD3, PAWR, PBK, PBX3, PCDHB3, PCNA, PDE9A, PDHA1, PDHB, PDIA6, PDSS1, PEX11A, PEX13, PFDN4, PFKP, PFN1, PFN2, PGGHG, PGK1, PGM1, PHACTR2, PHGDH, PIMREG, PIP, PIR, PITRM1, PLA2G4C, PLA2G7, PLAAT4, PLAT, PLCB4, PLCG2, PLGRKT, PLIN2, PLOD2, PLS3, PLXNA1, PMP22, PNP, POLI, POLR2D, POR, POT1, PPA2, PPAT, PPIH, PPM1G, PPP1R14B, PPP1R2, PPP2R5C, PQBP1, PRAME, PRC1, PRDX1, PRDX4, PRKD3, PRKDC, PRKX, PROM1, PRPF3, PRPS2, PRSS23, PSD3, PSMA7, PSMB2, PSMB4, PSMD12, PSMD7, PSME4, PSMG1, PSRC1, PTDSS1, PTGER3, PTK2, PTP4A2, PTPRF, PTPRN2, PTTG1, PUF60, PUS1, PYROXD1, QDPR, QPRT, R3HDM1, RAB31, RAB40B, RAB9A, RABEP1, RAD51AP1, RAD54L, RAMP3, RAN, RANBP1, RANBP2, RAP2A, RAP2B, RAPGEF5, RARRES1, RASA1, RB1, RBBP8, RBM15, RBM8A, RBMS1, RECQL, REEP5, RET, RETREG1, RFC2, RFC3, RFC4, RGS10, RHEB, RIT1, RMND1, RNASE4, RNF114, ROPN1B, RPA1, RPIA, RPN1, RPS27L, RRAS2, RRBP1, RRM2, RSU1, RTL8A, RTN1, S100A11, S100A7, S100A8, S100A9, SAA1, SAE1, SAP18, SAP30, SAP30BP, SAR1A, SC5D, SCCPDH, SCML1, SCNN1A, SCPEP1, SCUBE2, SDC1, SEC63, SEMA3C, SEMA4C, SEPHS1, SERBP1, SERPINA1, SERPINA5, SERPINE2, SERPINI1, SERTAD2, SF3B3, SFRP1, SIDT1, SIGIRR, SKP1, SKP2, SLC16A1, SLC1A1, SLC22A5, SLC25A5, SLC2A14, SLC39A4, SLC39A6, SLC39A8, SLC43A3, SLC44A4, SLC4A7, SLC52A2, SLC5A3, SLC5A6, SLC7A8, SLC9A6, SMC1A, SMCO4, SMG5, SMURF2, SMYD2, SNRPA1, SNRPD1, SNRPG, SNX1, SNX3, SNX7, SOCS2, SORT1, SOX11, SPAG9, SPTBN1, SQLE, SRD5A1, SREBF1, SRP72, SRPK1, SRPRB, SRSF3, SRSF6, SRSF7, SSB, SSBP1, SSRP1, STC2, STIL, STK38, STMN1, STOM, SULF1, SUMO2, SUMO3, SUSD6, SYBU, SYNCRIP, TACC3, TAF2, TAGLN2, TBC1D9, TBX3, TCEA2, TCEAL1, TESMIN, TF, TFAM, TFDP1, TFDP2, TFF1, TFRC, THBS1, TIMP1, TLE1, TMBIM4, TMBIM6, TMC5, TMED7, TMEM123, TMEM131L, TMEM158, TMEM177, TMEM185B, TMEM45A, TMEM97, TMF1, TMPO, TMSB10, TMSB15A, TMSB15B, TNFSF10, TNNT1, TOGARAM1, TOP2A, TOPBP1, TPGS2, TPI1, TPP1, TPX2, TRAF5, TRIM2, TRIM37, TRIP13, TSC22D2, TSN, TSPAN1, TSPAN31, TSPYL5, TSR1, TTK, TTLL4, TUBB, TUBB6, TUBG1, TYMS, U2AF1, U2SURP, UBE2C, UBE2D3, UBE2E3, UBE2I, UBE2S, UBE2V1, UCK2, UGCG, UGP2, UMPS, UQCRH, USP1, USP34, USP9X, UTP14C, UXS1, VAV3, VEGFA, VEZF1, VGLL1, VIM, VPS45, VPS72, VRK1, VWA5A, WDR45B, WSB2, WWTR1, XBP1, YBX1, YES1, YWHAQ, YWHAZ, ZCCHC10, ZNF22, ZNF232, ZNF281, ZNF292, ZNF302, ZNHIT6, ZWINT
Column: 12859_2017_1992_MOESM2_ESM.xlsx-quantile-Gene_symbol
Caption: A t-test with Welch approximation [**2**]  Full significant gene lists. This file lists all the significant genes detected by all five methods, each list in a separate worksheet. (XLSX 223 kb)

Genes (822): ABAT, ABHD2, ACAA1, ACAA2, ACOT9, ACOX2, ACP1, ACSL1, ACTG2, ACTR2, ACTR3, ADAM17, ADCY1, ADCY9, ADH5, ADIRF, ADM, AGFG1, AGO2, AGR2, AK2, AK4, AKAP9, AKR7A2, AKR7A3, ALDH3A2, ALDH5A1, AMD1, ANGEL2, ANKRA2, ANOS1, ANP32B, ANP32E, ANXA1, ANXA9, AP2B1, APOBEC3B, AREG, ARL4C, ARNT2, ARPC4, ASAH1, ASAP2, ASF1A, ASPM, ASPN, ATAD2, ATF1, ATG13, ATG5, ATP2C1, ATP5F1C, ATP5MC3, ATP8B1, AURKA, AZGP1, BAG1, BBIP1, BCL11A, BCL2, BCL3, BHLHE40, BID, BIN1, BIRC5, BMERB1, BNIP3, BOP1, BTBD3, BTG3, BTN3A2, BUB1, BUB1B, C1S, C2CD2, C5orf15, C8orf33, CA12, CAAP1, CACNA1D, CACYBP, CALB2, CALCOCO2, CAST, CBFB, CBR1, CBR3, CCNA2, CCNB1, CCNB1IP1, CCNB2, CCND1, CCNE2, CCNH, CD24, CD46, CD99, CDC123, CDC20, CDC25A, CDC25B, CDC45, CDC6, CDCA3, CDCA8, CDK1, CDK16, CDK2AP1, CDK4, CDKN1A, CDKN2A, CDKN2C, CDKN3, CDT1, CDV3, CEBPB, CELSR1, CELSR2, CENPA, CENPE, CENPF, CENPN, CENPU, CEP170, CEP55, CFAP20, CHCHD3, CHD7, CHI3L2, CHIC2, CIRBP, CKLF, CKS1B, CKS2, CMC2, COL11A1, COL16A1, COL4A2, COL4A5, COMP, CORO1C, COX5B, COX6C, CPB1, CPSF1, CRAT, CRYAB, CSAD, CSE1L, CSRP2, CST3, CTPS1, CTSO, CTSV, CUL1, CX3CL1, CXCL8, CXCR4, CYB5A, CYB5R2, CYBRD1, CYP4B1, DAPK1, DBF4, DBI, DCLK1, DCPH1, DCUN1D4, DDIT4, DDX18, DDX21, DDX39A, DEK, DEPDC1, DEPP1, DERL1, DESI2, DHCR24, DHTKD1, DKC1, DLGAP5, DMXL1, DNAJC1, DNAJC12, DNALI1, DONSON, DSCC1, DTNA, DUS1L, E2F3, EAPP, EBNA1BP2, ECM1, EEF1A2, EFS, EHBP1, EIF1AX, EIF2S3, EIF4E, EIF4EBP1, EIF5B, ELAPOR1, ELF5, ELMO2, ELOVL5, ELOVL6, EMC8, EN1, ENPP1, ENPP4, ENY2, EPB41L2, EPHB3, ERBB3, ERBB4, ERI3, ESR1, EVA1B, EVL, EXOSC4, EYA2, EZH2, FABP5, FABP7, FADS1, FAF1, FAH, FAM171A1, FAM234B, FANCL, FAT1, FBL, FBLN1, FBLN5, FBXO11, FEN1, FGFR3, FIRRM, FLNB, FN3KRP, FOXA1, FOXK2, FOXM1, FSCN1, FUT8, FYN, G0S2, G3BP2, GABRP, GALC, GAPDH, GAR1, GAS1, GAS6, GATA3, GDF15, GDI2, GGH, GINS1, GJA1, GLRX2, GLS, GLT8D1, GMNN, GMPR2, GMPS, GNAI3, GPAA1, GPM6B, GPN1, GPRC5A, GPRC5B, GPSM2, GRN, GSTP1, GTPBP4, GTSE1, H2AC6, H2AZ1, H2BC21, H2BC5, H4C3, HADH, HAUS7, HDAC2, HDDC2, HEATR1, HEBP1, HELLS, HEXIM1, HGD, HJURP, HK2, HLTF, HMGB2, HMGCS2, HNRNPD, HOXC6, HPCAL1, HPN, HPRT1, HS2ST1, HSD17B10, HSPA14, HSPB8, ID2, IDH2, IER3, IFITM1, IFITM2, IFITM3, IFT88, IGF1R, IGFBP4, IKBKB, IL20RA, IL6ST, ILF2, IMP4, IMPA2, INAVA, IRF7, IRF9, IRS1, ISG20L2, ITGB1, ITGB1BP1, ITPR1, ITPRID2, IVNS1ABP, JCHAIN, JMJD6, JPT1, KAT6B, KCMF1, KCNK1, KCTD3, KDM4B, KIAA0040, KIF11, KIF14, KIF20A, KIF2A, KIF2C, KIF4A, KIF5C, KLF11, KLHDC2, KLHDC3, KPNA2, KRT18, KRT8, LAMB2, LAPTM4B, LARP4B, LBR, LDAF1, LDHB, LGALS3BP, LGALS8, LIMS1, LMNB2, LMO4, LOXL1, LPIN1, LPL, LRIG1, LRP2, LRPPRC, LRRC59, LRRC8B, LRRC8D, LSM2, LSM7, LTBP1, LZTFL1, MACIR, MAD2L1, MAGED2, MAGOH, MAK16, MAN2B2, MAP4K4, MAP7, MAPT, MARCKS, MAST4, MCAM, MCCC2, MCM10, MCM2, MCM3, MCM4, MCM5, MCM6, MCM7, MCUB, MCUR1, MDFIC, ME1, ME2, MED1, MED13L, MEGF9, MELK, METTL5, MFAP3L, MFHAS1, MICAL1, MIS18A, MKI67, MKNK2, MLPH, MLXIP, MMD, MMP12, MMP7, MOAP1, MORC2, MPC2, MPZL1, MRPL11, MRPL13, MRPL15, MRPL3, MRPL9, MRPS30, MRPS33, MRTFB, MSH2, MSH6, MSL2, MSN, MT1X, MTCL1, MTF2, MTHFD2, MTPAP, MTSS1, MTUS1, MUC1, MUC5B, MVP, MYBL1, MYO6, NAA15, NARF, NASP, NAT1, NBL1, NBR1, NCAPD2, NCAPD3, NCAPG, NCAPG2, NCK1, NCK2, NDC1, NDC80, NDRG1, NDUFA6, NDUFB11, NEDD4L, NEK4, NFIB, NFIL3, NME3, NME5, NMT2, NPEPPS, NPM3, NPTN, NR2F6, NR4A2, NREP, NRIP1, NSD2, NT5DC2, NUCB2, NUDT21, NUDT3, NUMA1, NUP155, NUP205, NUP50, NUP54, NUP85, NUP93, NUPR1, NUSAP1, NUTF2, NXN, OAT, OCEL1, ODC1, OSBPL1A, P2RX4, P4HTM, PABPC4, PAICS, PAPOLA, PAPSS1, PARD3, PAWR, PBK, PCDHB3, PCNA, PDE9A, PDHA1, PDHB, PDIA6, PDSS1, PEX11A, PEX13, PFDN4, PFKP, PFN1, PFN2, PGBD5, PGGHG, PGK1, PGM1, PHACTR2, PHGDH, PIMREG, PIP, PIR, PITRM1, PLA2G7, PLAAT4, PLAT, PLCB4, PLCG2, PLCXD1, PLGRKT, PLIN2, PLOD2, PLS3, PLXNA1, PMP22, PNP, POLI, POLR2D, POR, POT1, PPA2, PPAT, PPIH, PPM1G, PPP1R14B, PPP1R2, PPP2R5C, PQBP1, PRAME, PRC1, PRDX4, PRKD3, PRKDC, PRKX, PROM1, PRPF3, PRPS2, PRSS23, PSD3, PSMA7, PSMB2, PSMB4, PSMD12, PSMD7, PSME4, PSMG1, PSRC1, PTDSS1, PTGER3, PTK2, PTP4A2, PTPRF, PTPRN2, PTTG1, PUF60, PUS1, PYROXD1, QDPR, QPRT, R3HDM1, RAB31, RAB40B, RAB9A, RABEP1, RAC3, RAD51AP1, RAD54L, RAMP3, RAN, RANBP1, RANBP2, RAP2A, RAP2B, RAPGEF5, RARRES1, RASA1, RB1, RBBP8, RBM15, RBM8A, RBMS1, RECQL, REEP5, RET, RETREG1, RFC2, RFC3, RFC4, RGS10, RHEB, RIMS3, RIT1, RNASE4, RNF114, ROPN1B, RPA1, RPIA, RPN1, RPS27L, RRAS2, RRBP1, RRM2, RSU1, RTL8A, RTN1, S100A11, S100A7, S100A8, S100A9, SAE1, SAP18, SAP30, SAP30BP, SAR1A, SC5D, SCCPDH, SCNN1A, SCPEP1, SCRG1, SCUBE2, SDC1, SEC63, SEMA3C, SEPHS1, SERBP1, SERPINA1, SERPINA5, SERPINE2, SERPINI1, SERTAD2, SF3B3, SFRP1, SIAH2, SIDT1, SIGIRR, SKP1, SKP2, SLC16A1, SLC1A1, SLC22A5, SLC25A5, SLC39A4, SLC39A6, SLC39A8, SLC43A3, SLC44A4, SLC4A7, SLC52A2, SLC5A3, SLC5A6, SLC7A8, SLC9A6, SMC1A, SMCO4, SMG5, SMURF2, SMYD2, SNRPA1, SNRPD1, SNRPG, SNX1, SNX3, SNX7, SOCS2, SORT1, SOX11, SPAG9, SPHK1, SPTBN1, SQLE, SRD5A1, SREBF1, SRPK1, SRPRB, SRSF3, SRSF6, SRSF7, SSB, SSBP1, SSRP1, STC2, STEAP3, STIL, STK38, STMN1, STOM, SULF1, SUSD6, SYBU, SYNCRIP, SYNGR1, SYNM, TACC3, TAF2, TBC1D1, TBC1D9, TBX3, TCEA2, TCEAL1, TCEAL4, TCF7L1, TESMIN, TF, TFAM, TFDP1, TFDP2, TFF1, TFF3, TFRC, THBS1, TIMP1, TLE1, TMBIM4, TMBIM6, TMC5, TMED7, TMEM123, TMEM131L, TMEM158, TMEM177, TMEM185B, TMEM45A, TMEM97, TMF1, TMPO, TMSB10, TMSB15A, TMSB15B, TNFSF10, TOGARAM1, TOP2A, TOPBP1, TPBG, TPGS2, TPI1, TPP1, TPX2, TRAF5, TRIM2, TRIM37, TRIP13, TRMT11, TSC22D2, TSN, TSPAN1, TSPAN31, TSPYL5, TSR1, TTK, TTLL4, TUBB, TUBB6, TUBG1, TYMS, U2AF1, U2SURP, UBE2C, UBE2D3, UBE2E3, UBE2I, UBE2S, UCK2, UGCG, UGP2, UMPS, UQCRH, USP1, USP34, USP9X, UTP14C, UXS1, VAV3, VEGFA, VEZF1, VGLL1, VIM, VPS45, VPS72, VRK1, VWA5A, WDR45B, WSB2, WWTR1, XBP1, YBX1, YES1, YWHAQ, YWHAZ, ZCCHC10, ZIC1, ZNF22, ZNF232, ZNF281, ZNF292, ZNF302, ZNHIT6, ZWINT
Column: 12859_2017_1992_MOESM2_ESM.xlsx-Cyclic_Loess-Gene_symbol
Caption: A t-test with Welch approximation [**2**]  Full significant gene lists. This file lists all the significant genes detected by all five methods, each list in a separate worksheet. (XLSX 223 kb)

Genes (952): ABAT, ABHD2, ACAA1, ACAA2, ACLY, ACOT9, ACOX2, ACP1, ACSL1, ACTG2, ACTR2, ACTR3, ACTR3B, ADAM17, ADCY1, ADCY9, ADH5, ADIRF, ADM, AGFG1, AGO2, AGR2, AK2, AK4, AKAP9, AKR7A2, AKR7A3, ALDH3A2, ALDH5A1, AMD1, ANGEL2, ANKRA2, ANOS1, ANP32B, ANP32E, ANXA1, ANXA9, APH1A, APOBEC3B, AREG, ARL4C, ARNT2, ARPC4, ASAH1, ASAP2, ASF1A, ASPM, ASPN, ATAD2, ATF1, ATG13, ATG5, ATP2C1, ATP5F1C, ATP5MC3, ATP8B1, AURKA, AZGP1, BAG1, BAMBI, BBIP1, BCL11A, BCL2, BCL3, BHLHE40, BID, BIN1, BIRC5, BMERB1, BNIP3, BOP1, BTBD3, BTG3, BTN3A2, BUB1, BUB1B, BZW2, C1S, C2CD2, C5orf15, C8orf33, CA12, CAAP1, CACNA1D, CACYBP, CADM1, CALB2, CALCOCO2, CASD1, CAST, CBFB, CBR1, CBR3, CCDC91, CCNA2, CCNB1, CCNB1IP1, CCNB2, CCND1, CCNE2, CCNH, CD24, CD2AP, CD46, CD99, CDC123, CDC20, CDC25A, CDC25B, CDC45, CDC6, CDCA3, CDCA8, CDK1, CDK16, CDK2AP1, CDK4, CDKN1A, CDKN2A, CDKN2C, CDKN3, CDT1, CDV3, CEBPB, CELSR1, CELSR2, CENPA, CENPE, CENPF, CENPN, CENPU, CEP170, CEP55, CFAP20, CFB, CHCHD3, CHD1L, CHD7, CHI3L1, CHI3L2, CHIC2, CHMP5, CHST1, CHST15, CIRBP, CKAP4, CKLF, CKS1B, CKS2, CLDN3, CLDN4, CLEC7A, CMC2, CNP, COL11A1, COL16A1, COL4A1, COL4A2, COL4A5, COMP, CORO1C, COTL1, COX5B, COX6C, CPB1, CPSF1, CRABP1, CRAT, CRIP1, CRYAB, CSAD, CSE1L, CSNK1G3, CSRP2, CST3, CSTB, CTPS1, CTSC, CTSO, CTSV, CUL1, CX3CL1, CXCL10, CXCL14, CXCL8, CXCR4, CYB5R2, CYBRD1, CYP4B1, DAPK1, DBF4, DBI, DCLK1, DCPH1, DCUN1D4, DDIT4, DDX18, DDX21, DDX39A, DEK, DEPDC1, DEPP1, DERL1, DESI2, DHCR24, DHRS2, DHTKD1, DHX29, DKC1, DLGAP5, DMXL1, DNAJC1, DNAJC12, DNALI1, DOK5, DONSON, DSC2, DSCC1, DUS1L, DUSP1, E2F3, E2F5, EAPP, EBNA1BP2, ECM1, EEF1A2, EFS, EHBP1, EIF1AX, EIF2S3, EIF4E, EIF4EBP1, EIF5B, ELAPOR1, ELF5, ELMO2, ELOVL5, ELOVL6, EMC8, EN1, ENO2, ENPP1, ENPP4, ENY2, EPB41L2, EPHB3, ERBB3, ERBB4, ERI3, ESR1, EVA1B, EVL, EXOSC4, EYA2, EZH2, FABP5, FABP7, FADS1, FADS2, FAF1, FAH, FAM171A1, FAM234B, FANCL, FAT1, FBL, FBLN5, FBXO11, FEN1, FGFR3, FIRRM, FLNB, FN3KRP, FOXA1, FOXK2, FOXM1, FSCN1, FUT8, FYN, FZD7, G0S2, G3BP2, GABRP, GAL, GALC, GAPDH, GAR1, GAS1, GAS6, GASK1B, GATA3, GBP1, GDF15, GDI2, GFUS, GGH, GINS1, GINS2, GJA1, GLRX2, GLS, GLT8D1, GMNN, GMPR2, GMPS, GNAI3, GOLM1, GPAA1, GPC3, GPM6B, GPN1, GPNMB, GPR161, GPRC5A, GPRC5B, GPSM2, GPX7, GREB1, GRN, GRSF1, GSTM3, GSTP1, GTPBP4, GTSE1, H2AC6, H2AZ1, H2BC21, H2BC5, H4C3, HADH, HAUS7, HDAC2, HDDC2, HDGF, HEATR1, HEBP1, HELLS, HEXIM1, HGD, HJURP, HK2, HLA-DQA1, HLTF, HMGA1, HMGB2, HMGCS2, HNRNPD, HOXC6, HPCAL1, HPN, HPRT1, HS2ST1, HSD17B10, HSPA14, HSPB8, IBTK, ID1, ID2, IDH2, IDI1, IER3, IFITM1, IFITM2, IFT88, IGF1R, IGFBP3, IGFBP4, IKBKB, IL20RA, IL6ST, ILF2, IMP4, IMPA2, INAVA, IRF7, IRF9, IRS1, IRS2, ISG20L2, ITGB1, ITGB1BP1, ITPR1, ITPRID2, IVNS1ABP, JCHAIN, JMJD6, JPT1, KAT6B, KCMF1, KCNK1, KCTD3, KDM4B, KIAA0040, KIF11, KIF14, KIF20A, KIF2A, KIF2C, KIF4A, KIF5C, KIT, KLF11, KLHDC2, KLHDC3, KLK7, KPNA2, KRT18, KRT23, KRT8, LAD1, LAMB2, LAPTM4B, LAPTM5, LARP4B, LBR, LDAF1, LDHB, LEF1, LGALS3BP, LGALS8, LIMCH1, LIMS1, LMNB2, LMO4, LOXL1, LPIN1, LPL, LRIG1, LRP2, LRPPRC, LRRC59, LRRC8B, LRRC8D, LSM1, LSM2, LSM7, LTBP1, LUM, LY6E, LZTFL1, MACIR, MAD2L1, MAGED2, MAGOH, MAK16, MAN2B2, MAP4K4, MAP7, MAPK6, MAPT, MARCKS, MAST4, MCAM, MCCC2, MCM10, MCM2, MCM3, MCM4, MCM5, MCM6, MCM7, MCUB, MCUR1, MDFIC, ME1, ME2, MED1, MED13L, MEGF9, MELK, METTL5, MFAP2, MFAP3L, MFGE8, MFHAS1, MICAL1, MIS18A, MKI67, MKNK2, MLLT11, MLPH, MLXIP, MMD, MMP12, MMP7, MOAP1, MORC2, MPC2, MPZL1, MREG, MRPL11, MRPL12, MRPL13, MRPL15, MRPL3, MRPL9, MRPS30, MRPS33, MRTFB, MSH2, MSH6, MSL2, MSN, MT1X, MTCL1, MTF2, MTHFD2, MTPAP, MTSS1, MTUS1, MUC1, MUC5B, MVP, MYBL1, MYO6, NAA15, NARF, NASP, NAT1, NBL1, NBR1, NCAPD2, NCAPD3, NCAPG, NCAPG2, NCK1, NCK2, NDC1, NDC80, NDRG1, NDUFA6, NDUFAB1, NDUFB11, NDUFV1, NEDD4L, NEK4, NELL2, NES, NFIB, NFIL3, NME1, NME3, NME5, NMT2, NMU, NPEPPS, NPM1, NPM3, NR2F6, NR4A2, NREP, NRIP1, NSD2, NT5DC2, NUCB2, NUDT21, NUDT3, NUMA1, NUP155, NUP205, NUP50, NUP54, NUP85, NUP93, NUPR1, NUSAP1, NUTF2, NXN, OAT, OCEL1, ODC1, OSBPL1A, P2RX4, P4HTM, PABPC4, PADI2, PAICS, PAM, PAPOLA, PAPSS1, PARD3, PAWR, PBK, PBX3, PCDHB3, PCNA, PCSK1N, PDE9A, PDHA1, PDHB, PDIA6, PDSS1, PDZK1, PELI1, PEX11A, PEX13, PFDN2, PFDN4, PFKP, PFN1, PFN2, PGBD5, PGGHG, PGK1, PGM1, PHACTR2, PHB1, PHGDH, PIMREG, PIP, PIR, PITRM1, PLA2G4C, PLA2G7, PLAAT4, PLAT, PLCB4, PLCG2, PLCXD1, PLGRKT, PLIN2, PLOD2, PLS3, PLXNA1, PMP22, PNP, POLI, POLR2D, POLR2F, POR, POSTN, POT1, PPA2, PPAT, PPIH, PPM1G, PPM1H, PPP1R14B, PPP1R2, PPP2R5C, PQBP1, PRAME, PRC1, PRDX1, PRDX4, PRKD3, PRKDC, PRKX, PRLR, PROM1, PRPF3, PRPS2, PRSS23, PSD3, PSMA7, PSMB2, PSMB4, PSMD12, PSMD3, PSMD7, PSME4, PSMG1, PSRC1, PTDSS1, PTGER3, PTK2, PTP4A2, PTPRF, PTPRN2, PTTG1, PUF60, PUS1, PXDN, PYROXD1, QDPR, QPRT, R3HDM1, RAB31, RAB40B, RAB9A, RABEP1, RAD51AP1, RAD54L, RAMP3, RAN, RANBP1, RANBP2, RAP2A, RAP2B, RAPGEF5, RARRES1, RASA1, RASGRP1, RB1, RBBP4, RBBP8, RBM15, RBM8A, RBMS1, RBP1, RCN1, RECQL, REEP1, REEP5, RET, RETREG1, RFC2, RFC3, RFC4, RGL1, RGS1, RGS10, RHEB, RIT1, RMND1, RNASE4, RNF114, ROPN1B, RPA1, RPIA, RPN1, RPS27L, RRAS2, RRBP1, RRM2, RRP1B, RSU1, RTL8A, RTN1, RYK, S100A11, S100A6, S100A7, S100A8, S100A9, SAE1, SAP18, SAP30, SAP30BP, SAR1A, SC5D, SCCPDH, SCGB1D2, SCML1, SCNN1A, SCPEP1, SCRG1, SCUBE2, SDC1, SEC63, SEMA3C, SEMA4C, SEPHS1, SERBP1, SERPINA1, SERPINA5, SERPINB1, SERPINE2, SERPINH1, SERPINI1, SERTAD2, SF3B3, SFRP1, SGCE, SGK1, SIDT1, SIGIRR, SKP1, SKP2, SLC16A1, SLC1A1, SLC22A5, SLC25A37, SLC25A5, SLC39A4, SLC39A6, SLC39A8, SLC43A3, SLC44A4, SLC4A7, SLC52A2, SLC5A3, SLC5A6, SLC6A8, SLC7A5, SLC7A8, SLC9A6, SMARCD2, SMC1A, SMCO4, SMG5, SMS, SMURF2, SMYD2, SNRPA1, SNRPD1, SNRPG, SNX1, SNX3, SNX7, SOCS2, SOD2, SORT1, SOX10, SOX11, SOX9, SPAG5, SPAG9, SPHK1, SPRR3, SPTBN1, SQLE, SRD5A1, SREBF1, SRP72, SRPK1, SRPRB, SRSF3, SRSF6, SRSF7, SSB, SSBP1, SSRP1, STC2, STEAP3, STIL, STK38, STMN1, STOM, SULF1, SUMO2, SUMO3, SUSD6, SYBU, SYNCRIP, SYNGR1, SYNM, TACC3, TAF2, TAGLN2, TASOR2, TBC1D1, TBC1D9, TBX3, TCEA2, TCEAL1, TCF7L1, TESMIN, TF, TFAM, TFDP1, TFDP2, TFF1, TFF3, TFPI2, TFRC, THBS1, TIMP1, TLE1, TMBIM4, TMBIM6, TMC5, TMED7, TMEM123, TMEM131L, TMEM158, TMEM165, TMEM177, TMEM185B, TMEM45A, TMEM97, TMF1, TMPO, TMSB10, TMSB15A, TMSB15B, TNFRSF21, TNFSF10, TNNT1, TOGARAM1, TOP2A, TOPBP1, TP53BP2, TPBG, TPGS2, TPI1, TPP1, TPX2, TRAF5, TRIM2, TRIM29, TRIM37, TRIP13, TRMT11, TSC22D2, TSN, TSPAN1, TSPAN31, TSPO, TSPYL5, TSR1, TTK, TTLL4, TUBB, TUBB6, TUBG1, TYMS, U2AF1, U2SURP, UBE2B, UBE2C, UBE2D3, UBE2E3, UBE2I, UBE2S, UCHL1, UCK2, UGCG, UGP2, UMPS, UQCRH, USP1, USP34, USP9X, UTP14C, UXS1, VAV3, VEGFA, VEZF1, VGLL1, VIM, VPS45, VPS72, VRK1, VWA5A, WDR45B, WSB2, WWTR1, XBP1, YBX1, YES1, YWHAQ, YWHAZ, ZCCHC10, ZIC1, ZNF22, ZNF232, ZNF281, ZNF292, ZNF302, ZNHIT6, ZWINT
Column: 12859_2017_1992_MOESM2_ESM.xlsx-super-delta-Gene_symbol
Caption: A t-test with Welch approximation [**2**]  Full significant gene lists. This file lists all the significant genes detected by all five methods, each list in a separate worksheet. (XLSX 223 kb)

Paper: PMC5740711 (part 2 of 2)
